Paper: PMC7073462
Gene lists read by software from the paper's tables and supplementary files (Rummagene). Names were converted to human gene symbols, whatever the organism studied; row order is not kept.

Column: EMBJ-39-e103159.nxml--Target_gene
Caption: We applied this analysis in RPE‐**1**  Genes and sequences targeted by CRISPRa in RPE‐1 cellsABCB1ABCB4aADAM22CCSER1GRID2MLK4NLGN1PCNX2PTNRUNDC3BaSLC35F3SOX6TRAM1L1ZNF804B
Genes (14): TRAM1L1, NLGN1, RUNDC3B, CCSER1, SLC35F3, ABCB4, ZNF804B, MAP3K21, ABCB1, PTN, ADAM22, SOX6, PCNX2, GRID2
